Gene lists read by software from the paper's tables and supplementary files (Rummagene). Names were converted to human gene symbols, whatever the organism studied; row order is not kept.

Genes (14): ATG5, CBX7, CCDC71L, CEP120, DTNB, ELL2, JARID2, KLF2, POT1, PREX1, SP3, TNFRSF13B, ULK4, WAC
Column: 41467_2018_4989_MOESM3_ESM.xlsx-Functional_Evidence-Unnamed_3
Caption: the regulation of gene expression, we interrogated physical interactions at respective genomic regions in KMS**1**  Supplementary Data 1

Genes (9): CDKN2A, CEP120, ELL2, HMGXB4, KLF2, LRRC34, PRR14, RFWD3, TNFRSF13B
Column: 41467_2018_4989_MOESM3_ESM.xlsx-Functional_Evidence-Functional_evidence
Caption: the regulation of gene expression, we interrogated physical interactions at respective genomic regions in KMS**1**  Supplementary Data 1

Genes (5): CBX7, FBRS, KLF2, RFWD3, SP3
Column: 41467_2018_4989_MOESM3_ESM.xlsx-Functional_Evidence-Unnamed_5
Caption: the regulation of gene expression, we interrogated physical interactions at respective genomic regions in KMS**1**  Supplementary Data 1

Genes (14): ABCF2, CBX7, CDCA7L, CEP120, ELL2, FBRS, KLF2, LRRC34, MYC, PRDM1, RFWD3, SP3, TNFRSF13B, WAC
Column: 41467_2018_4989_MOESM3_ESM.xlsx-Functional_Evidence-Unnamed_12
Caption: the regulation of gene expression, we interrogated physical interactions at respective genomic regions in KMS**1**  Supplementary Data 1

Paper: PMC6137048
